Paper: PMC11711247
Gene lists read by software from the paper's tables and supplementary files (Rummagene). Names were converted to human gene symbols, whatever the organism studied; row order is not kept.

Column: 41598_2024_Article_84362.nxml-Table_3-MCC; 41598_2024_Article_84362.nxml-Table_3-MNC; 41598_2024_Article_84362.nxml-Table_3-Degree; 41598_2024_Article_84362.nxml-Table_3-DNMC; 41598_2024_Article_84362.nxml-Table_3-EPC; and 3 more
Genes (6): CYP1B1, SULT1A1, BLVRB, WARS1, ETFA, KYNU

Column: 41598_2024_Article_84362.nxml-Table_3-BottleNeck
Genes (6): KYNU, SULT1A1, ETFA, AHR, WARS1, CYP1B1

Column: 41598_2024_Article_84362.nxml-Table_3-EcCentricity; 41598_2024_Article_84362.nxml-Table_3-Radiality; 41598_2024_Article_84362.nxml-Table_3-Betweenness; 41598_2024_Article_84362.nxml-Table_3-Stress
Genes (6): AHR, SULT1A1, ETFA, KYNU, CYP1B1, BLVRB

Column: 41598_2024_84362_MOESM5_ESM.xlsx-Sheet1-TRP_metabolism-related_genes
Genes (177): POR, HES1, KMO, ZEB2, AOC1, CYP2U1, SLC7A5, LMBRD1, CYP1A2, ACADM, IL4I1, IRF1, GPR139, NADSYN1, KYAT3, ACAD8, CHM, SLC3A2, DDC, RENBP, GCDH, INMT, SLC36A4, ARSH, MMAA, PHYH, ABCC4, KYAT1, BLVRB, NMNAT3, NXPH2, ACAT1, NAMPT, KLF1, OXA1L, JUN, AOX1, HAAO, HLA-G, SLITRK4, BMP6, TDO2, WARS1, NMRK2, ACBD4, UGT2B11, ETFDH, CYP1A1, CHUK, MROH6, SLC13A3, AKR1A1, QDPR, ALDH1B1, DHTKD1, EHMT2, MMADHC, SULT1A4, TPH2, IL4, ALDH7A1, AFMID, ADH1B, AZGP1, SLC19A3, CSTB, B2M, SPTLC2, AADAT, TPH1, CYP4X1, RAB4A, FKBP4, CYP2S1, IFNA1, ALDH9A1, PIPOX, CYP1B1, STAT1, BCKDHA, ACMSD, ASMT, PDPK1, BTD, GRIN2B, IDH2, NMRK1, IFNB1, SDHB, FOXO1, PLA2G4C, GOT2, ACADS, AANAT, ALB, SLC16A2, IL1B, NMNAT1, KRT1, KYNU, SPTLC1, IDO2, NR1I3, CYP2A6, HADH, PLA1A, NAPRT, HTR1A, PAH, IDH1, PC, AGXT, SLC22A2, BAZ2B, SLC22A5, SULT1A3, MED12, SYCE2, ETFA, MAPK8, ALDH2, ETFB, SLC16A10, AASDH, CYP2C19, OGDHL, LDHA, IL17A, PRL, SULT1A1, DLD, SLC25A13, NFKBIA, TGDS, MMACHC, SUGCT, ACADVL, IDO1, HADHA, TSPO, AHR, ALDH8A1, SMPD1, ADH6, CPS1, HIF1A, TACR1, OGDH, FLT3, GGT1, ECHS1, DLG4, CASR, ABCG2, IL23A, IL10, EHHADH, ACAT2, MAOB, QPRT, PDXK, SIRT1, IL5, MAOA, CAT, IFNG, D2HGDH, SLC36A1, CD79A, WARS2, ATOH1, IGF1, SULT1A2, IVD, L2HGDH, NMNAT2, ALDH3A2

Column: 41598_2024_84362_MOESM6_ESM.xlsx-TMRGs-DEGs-TMRGs-DEGs
Genes (7): BLVRB, SULT1A1, CYP1B1, KYNU, ETFA, WARS1, AHR

Column: 41598_2024_84362_MOESM6_ESM.xlsx-Common_DEGs-Common_DEGs
Genes (326): DPYSL2, MIX23, KYNU, PECAM1, TWF1, FKBP1A, TCAF2, RBP7, ZNF426, FCN1, LIMS1, PTPRE, PSAP, MPEG1, CLEC4A, PFDN4, CD14, RTN1, DLG4, CDC37L1, FLVCR2, CD36, COTL1, LSM8, TTYH3, CHPT1, ETFA, PDGFC, STK17A, GCA, ASAP1, MRAP, LYST, PLAUR, PIKFYVE, YPEL5, DPYD, IL17RA, BLVRB, CABP5, CTSB, SNAP23, NCOA4, SOD2, CFP, IL7, SCO2, RSU1, DZIP3, AHR, TLN1, JAK2, S100A12, ADGRE2, HACD4, LRIG1, HPSE, PRDX2, RABGAP1L, SIAH2, TYROBP, NPTN, PDCD2L, ITGAX, CAPG, RAB24, CD274, MEGF9, CORO1B, CORO1C, UNC93B1, F11R, BCL2L1, CHP1, RGS10, LILRB2, H4C9, EPB41L3, MICU1, NUP62CL, PADI4, RNF11, PLEKHH2, DYSF, SACS, VCAN, TM6SF1, PRDX6, SIRAL2, RBM47, SHTN1, CTSH, LRRC8D, TLR3, TOP2A, COLGALT1, CFD, ZNF385A, EMILIN2, LCN2, NPC2, CRISPLD2, SUSD1, IRS2, RAB11A, CD163, SLC25A21, NPL, PYCARD, DDX20, SLC35E1, PRRG4, SLC49A4, PACSIN2, TRAPPC1, TMEM106A, TSPAN33, LIMA1, FGL2, ITGB3, PARVB, LMNB1, NEXN, ILK, MPP1, CSF1R, CDADC1, FCER1G, ITPKB, CMIP, LST1, CHST15, PLEKHO1, LTBR, DAB2, PLA2G7, TNS3, KCTD12, PHGDH, IL1RN, CTNNA1, PDLIM1, NCAPG, DUSP3, QPCT, GRN, LY9, DYNC2H1, PKM, OGFRL1, CIDEB, ITGA2B, LGALS9, RYBP, CYP1B1, PYGL, LYN, DBF4, PRAM1, P2RX7, NRGN, SFTPA2, VDAC3, RGS2, CXCL16, TLR8, RDH11, ZNF185, CPVL, RNF130, HOOK3, GUCY1A1, MID2, ITGAM, RILPL2, SMPDL3A, HK3, LILRA2, ZNF829, C5AR1, TRIM58, EMC3, H2BC10, SNCA, PLXDC2, PPT1, SPI1, LY86, NDUFA2, PRCP, MCM4, GNS, TMEM170B, LLGL1, FRMD3, CYRIA, ETS2, PEX12, GNAQ, ADIPOR1, ID3, CST3, RASSF2, P2RX1, TALDO1, CD86, MSH2, DAPP1, EVI5, NAP1L2, IFNGR2, PGD, IGSF6, MS4A7, KLHL4, RBX1, DRAM1, TRIM39, TPP1, H4C1, FERMT3, GPX1, SNX10, RIOK3, IL18, CCNY, SNN, PPBP, FCAR, NLRP12, MAPKAPK3, CA2, CTSS, GRAP2, RCBTB2, STX11, PTPN12, MEIS1, DAPK1, WARS1, TGFBI, CUX1, TYMP, C3AR1, PLPPR2, SFTPA1, CDK2AP1, TOM1, PLD3, MNDA, CCR1, LRRFIP2, HCK, NCSTN, CLEC7A, H2BC11, RARA, CXCL5, CMTM6, PCED1A, GPATCH11, NAT8, MTERF2, SLCO1B1, ICAM1, SCARB2, ODC1, GNL3, IGF2BP2, TBXAS1, RAB32, CD68, GAB2, CTSD, MMD, VCL, IL13RA1, FGD2, LIG1, PLEKHG1, JDP2, CYB561D1, DMTN, NAE1, SESTD1, SORT1, CMC1, TKT, PDZK1IP1, LRRK2, CYBB, RUFY1, PARP2, MS4A6A, GLA, LILRB1, DSE, KLHL32, WBP2, HMOX1, CTSZ, SULT1A1, GNG11, ADA2, PLXNB2, RALB, FTL, IRAK3, TUBB1, MTARC1, CSF3R, DUSP6, PRKCD, TREM1, TUBA4A, TMEM91, FPR1, GPALPP1, RHOG, HEXB, HLA-DMB, TNFSF10, RNF139, NOD2, FKBP15, GRINA

Column: 41598_2024_84362_MOESM6_ESM.xlsx-DEG_Sig_GSE100054-logFC
Genes (1255): DDHD2, TYROBP, TMEM106A, GRAP2, LIN7A, PACSIN2, ALOX12, RXRA, NT5E, CAVIN2, ODC1, ALDH1A1, GNS, PPIH, TMTC3, P2RY1, MTARC1, SYTL4, INAFM2, OR52K2, SIRPB2, NT5M, IRAK1BP1, MRPL1, PILRA, PDCD2L, RAC1, CRY1, COL24A1, LRP1, ARHGAP6, MTURN, PTPRJ, TWF1, TOP2A, TSPAN33, SLFN14, REST, ZAP70, SIGLEC9, CTNND1, TARP, ZNF830, UBE2E2, MPIG6B, LRRC8B, TTYH3, FRMD4B, CAMTA1, THRA, ZBTB34, SBDS, PLBD2, CALML4, EMC3, TMTC2, COMMD6, LCN2, MAGED1, STMP1, VSIR, CACNA2D4, TSPAN9, IGF2BP2, HOOK3, HPSE, RNASE1, LHFPL2, TCTN1, KCNQ5, GFI1B, TLR5, EVI5, RHOG, ADAP2, RAB31, ZNF831, ARSB, CTSS, IL18, MT-ND3, ADGRE1, RHOH, SIRAL2, SCPEP1, LRRFIP2, GTPBP2, NAA80, FRMD3, PEBP1, UGDH, DSE, IGSF6, SLC2A6, UAP1, HOXB2, H3C1, WBP2, CD93, RBM47, SERPINA1, CHRNE, CLU, CBY1, MPL, SIK1, ZNF367, PLBD1, FGD2, MARCHF2, TMEM91, TLR7, P2RY12, CTSB, MAK16, ASB1, GPBAR1, ZFPM2, MARCHF1, BDH2, PAIP1, JADE2, TOM1L1, TAMALIN, RHBDD1, LPCAT2, BAG2, ATG7, RIT1, ANXA5, NFE2L2, PCYT1B, PKN1, NREP, MMD, ABCE1, TMSB4Y, OR52K1, NFAM1, LIMA1, SLC6A12, SLC35E1, SEMA4C, SRPRB, TLE5, CCR1, CTTN, MYCT1, ANKRD46, P2RY10, RIOK3, C5AR1, NTN1, CDADC1, SURF6, TARS3, SIRPG, SLC29A3, CD109, AMIGO1, FHL1, IFNGR2, PGRMC1, RLIG1, LCK, WARS1, CMC1, LRRC8D, PAX5, CD14, JAML, NAE1, IL1RN, STAT4, TUBA8, CDC42BPB, PLGRKT, NUBPL, CAPG, GRINA, HK3, GPA33, MYEF2, SPRY1, CTTNBP2NL, TGFB1I1, DYNC2H1, OTUD7B, NUP62CL, SIGLEC14, NAGK, SAMD3, PINX1, ARL4A, ZNF426, PLB1, CCDC88A, CD300C, ITGB5, PAK1, EMILIN2, NIP7, TM2D3, MCM8, CLCN3, CMTM6, TMEM170B, CD9, CD300E, DDX11, CTDSPL, CD68, TTC22, BRF2, TFEC, TMEM205, MCOLN1, CLEC4E, OCIAD2, CSRNP1, FKTN, YPEL5, LIPH, ILK, RASGRP1, IL13RA1, RAB24, TYMP, MILR1, GGTA1, LSM8, C10orf88, CDC14B, JAK2, MBOAT7, SP140, LYN, GPR34, VEGFC, CHL1, ZSWIM6, FLACC1, BIN1, XCL2, CMTM5, ADAMTSL4, SEC14L1, GEN1, PDZK1IP1, LGALS9, LILRA1, SLC22A15, VDAC3, ICAM1, SEMA4A, RASSF4, ARHGEF1, ENKUR, ZNF101, NAT8, TBXAS1, PLEKHO1, PRIM1, RBM34, DENND2C, ELP2, TRPS1, TAF7, CXCL16, IDH1, GPATCH11, RYBP, AKR1A1, BLVRB, LILRB4, RNF24, RAB32, TRIM58, ZC3H12C, AKR1E2, MFN2, NOD2, TMCC2, DAPP1, ZNF829, HOOK1, NEXN, NCAPD2, SLC31A2, BMPR1A, ZBTB5, PDLIM1, RIOX1, PCED1A, RBP7, ITGAM, HAL, GLA, TLR3, RAB10, ASDURF, CCDC149, OSER1, CT45A9, ENTPD1, MBOAT1, CCSER2, IL5, ACSS2, CD274, ZWINT, RNF11, PADI4, GNL3, KIAA0513, SANBR, YWHAG, CDA, TSC22D1, TMEFF1, CETN3, RBMS2, PTPN18, SELP, RNF139, SLC11A1, TCAF2, ARPC1B, IL17RA, HNMT, ZNF484, SLCO1B1, RAB34, CYP2S1, CYFIP1, RIOK2, BHLHE41, CYB561D1, STON2, ID3, SUSD1, BCR, PRKACA, ALDH18A1, MYBL1, NCAPG, TRIOBP, CPM, ITGA2B, ST6GAL2, DUSP6, MAPKAPK3, SNX10, SULT1A2, CCDC186, ZNF358, AP3M2, CTSH, ENPP4, BLK, CHKA, PF4, SH3BGRL2, EOGT, CSF1R, EIF2AK3, ADGRA3, ADGRG3, CENPH, PLXDC2, CCDC59, RPGRIP1L, CNST, H2BC10, CSF2RB, RAB39A, OSCAR, STAMBPL1, LBH, MEFV, CFD, VNN1, GK, NUP88, SLCO3A1, MNDA, EXOSC8, PTPRCAP, BEND2, SMIM19, PROSER2, CEP70, NDUFAF5, SLC7A7, PRDX6, IGSF8, HEBP1, IRS2, PI3, BACH1, NLRP12, ABLIM3, KCNA4, SPIDR, MRAP, DGKG, MYNN, GNAZ, SLC27A3, ATP6V1A, TKT, PDGFA, MCTP1, TSPAN1, ESAM, ERG28, EXOSC9, RANBP17, JMY, EBP, GSTO1, BIRC3, CMIP, MPP1, ASAH1, PPM1F, USPL1, ZNF185, CHST15, BCL2L1, KDM7A, PLK2, SSPN, ZCCHC4, SKAP2, SLAMF7, GATA3, ARL6, PGD, CT45A2, CTNNA1, PHAX, RAB27B, LATS2, ALDH3B1, FKBP15, RUFY1, NFE2, CSF3R, PPP3CC, VEGFA, RFESD, SERF1A, GTF2A1L, TRIM39, LST1, UGGT2, KIAA0930, FGD4, BST1, ERMARD, TTC7B, PROS1, MCM4, SNCA, CCR2, CEP295NL, DAPK1, MISO1, SRD5A1, CNNM3, ALDH2, OAS1, ATOSA, SLC31A1, TUBB1, SLC4A4, SLC43A3, CRTAP, SHTN1, GP1BB, MSR1, LTA4H, MCEMP1, ZBTB10, PLXNC1, PRDX2, MPZL2, CTSA, PCDH12, ACTN1, BDP1, FBXO5, LMNB1, THEM5, LYPLAL1, PLEKHG1, NRGN, MICU1, GRN, GPR18, PLEKHH2, LRMDA, BTLA, PEAR1, GPALPP1, CD163, CMTM4, WDR43, KLF9, RGS2, PCNA, H4C1, MAN2B1, CFAP97, COQ7, PIKFYVE, CASP8, TRAPPC3L, GRB14, GASK1B, COMT, CHPT1, MYLK, PLPPR2, MTERF2, VEPH1, DORIP1, MS4A14, HMMR, F11R, CFP, BTK, DMTN, MGLL, BEX3, AP1S2, LIG1, NAP1L2, RIN2, CDC25B, MTRFR, HIVEP2, ANPEP, RILP, SPTBN1, MEGF9, SGO1, BPHL, RASGRP4, DST, PDGFC, MS4A6A, MORC1, ASNSD1, BOLA3, LDLRAD3, CPAP, VPREB3, PARP15, AQP9, H3C10, SLC49A4, RAB39B, ZNF239, RALB, ACVR2A, NPC2, ZNF275, SUCO, APP, KRT73, H4C3, LEPR, CPLANE1, KCNMB1, CRISPLD2, CLEC1B, IFT46, TSPYL2, MEX3C, ZNF559-ZNF177, SLC25A21, CYP4F3, CD3G, TNFSF13, THAP5, PECAM1, SULF2, SIT1, DYRK2, ABCC3, AOAH, SRGAP2C, SP4, HYKK, MAGEE1, LILRB2, CD33, CD79A, PTS, MYL9, TAL1, MXD1, RANGRF, SELENOP, CLEC4A, MFSD1, SLC25A20, GLB1, SNX27, RAB3D, IFIT5, DNAJB9, SCLT1, PDE5A, ABCG1, TFPI, USP20, LMAN1, FPR1, S1PR1, PRPF38B, ICA1, PSTPIP2, CD300LF, MYOF, ABCA1, FTL, SDCBP, LILRA6, GLT1D1, DYNLRB1, SIDT2, PLXNB2, MEST, CPPED1, FCRL2, MTCL3, MAP3K7CL, ACACB, ASAP2, CSF2RA, CHI3L2, DOK3, TRAF5, PIK3IP1, ITM2A, NCSTN, CLEC7A, RHOBTB1, FCN1, BST2, NDUFA2, NHSL2, NIBAN2, QSOX1, SIRPD, PLXNA3, CREB5, ALKBH8, CHRFAM7A, ST7, BCAS2, GAS2L1, TNFSF4, NPL, EMC6, TM6SF1, TAC4, CR1, EFHC2, CCT2, TGFBI, OMG, CORO1C, PLXND1, PID1, SLC8A1, OR2L13, USP53, RGS6, SFTPA1, SSX2IP, TLN1, CLPB, ANKRD50, ADGRE2, SIRPB1, CEP97, PDE3B, KIF21A, FCRLB, GLUL, NDC80, ZNF385D, ZNF12, KIF20B, NCOA4, SCML4, CLMN, ACP3, ARRDC4, MMRN1, CT45A8, P2RX1, H2AC6, MAPDA, TPD52, UBXN11, SLC30A4, ARMC3, SLC26A6, TNS3, SCARB2, COLGALT1, YWHAH, AGTRAP, TMEM50A, TNFSF10, VCPKMT, PSD3, SLC6A6, SLC25A38, PTPN4, RDH11, TPM4, NFIB, FCRL3, CLTCL1, GRAMD1C, RCBTB2, PLAUR, FPR2, APAF1, TLCD1, PHGDH, SLC9A9, CYBB, F13A1, PPBP, ACER3, PRAM1, KLHL32, PARP2, CLK1, YAE1, TLR2, H2BC11, SLC39A8, CEP135, FAXDC2, UNC93B1, DRAM1, NAIP, ALOX5, TMEM263, PHF1, PRKAR2B, SIGIRR, HACD4, CFAP161, LAMTOR1, CD300LB, ANKRD54, COTL1, LEPROT, SACS, RCL1, DYSF, DPCD, DPYSL2, ARPC5, NAPRT, FCER1G, PLOD2, ZNF30, TPM1, DNAJC24, FAM151B, TCEAL9, ANG, TMEM150B, SIRPA, KYNU, GRAMD4, LMBR1L, ATP6V0D1, DNAJC6, NR4A2, SEL1L3, DOCK5, TALDO1, PRCP, PRKCD, ITPKB, RAPH1, RBX1, PTPRE, NLN, STEAP3, MYO15B, LTBP1, TREML1, NIPAL3, PLAAT1, CARD16, MAX, KCNE3, PRELID2, COQ10A, BLVRA, CEP120, TET2, RADX, TLR4, SECTM1, ACOX1, TOMM5, TRIQK, IMPA2, YRDC, TMEM140, SBF2, SPTLC2, HEMGN, CR1L, ANXA2R, YEATS4, PCTP, SOCS5, VCAN, UBE2T, TRPC1, C3AR1, TPP1, NDST1, GSN, SELENON, ZNF721, SLC25A53, PLCB3, REPS2, PRKCA, LARGE2, PHF10, ATP6V0A1, RARA, CD226, STMN1, GNAQ, KIF18A, ZNF804A, ASPH, ZBTB1, PRRG1, PLAAT4, GCA, HECTD2, PLSCR2, CAPZA2, PLA2G4A, LRRK2, LY86, TRIB2, NET1, GMPR, PIK3R6, LAX1, PPIF, GPRASP1, PLEKHA1, TCN2, BTN3A1, SIAE, GATA1, NR1D2, CREG1, C19orf38, MSH2, SULT1A1, ZFP69, SNN, CD86, SPANXN4, TOB1, KLHL4, LY6G5C, TRIM52, ST3GAL6, H2BC9, ASAP1, CYRIA, DLG4, IRF5, HEXB, SLC38A5, PVALB, PPT1, MIS12, PCDHA6, EIF5, PADI2, BMP6, AGAP2, IRAK3, TP53BP1, C12orf42, WDFY3, POGLUT3, CASD1, ANKEF1, NLRC4, MT-ND6, NMT2, SYTL3, GCC2, XK, KDM3A, IL7, NARS2, RTN1, HLA-DMB, RGS10, SNAP23, KLHL27, ZNF345, NCOR2, PFKFB4, CLIP2, CCNB1IP1, DAB2, SORT1, ZNF507, PELI2, CLEC4D, SERF1B, LIMS1, ZNF280B, ETFA, HCK, ITGB3, ZNF157, COLEC11, SMPDL3A, MICAL2, MID2, RNF130, SRC, THUMPD1, IER3, SLITRK4, RETREG1, SLAMF6, SLC25A42, FAM111B, CLEC6A, DYTN, PKM, TOM1, TBCC, MPEG1, SHISAL2A, RAB13, OPHN1, DRC2, MLLT3, LILRA5, H2AC4, TMEM176B, SERF2, PSD4, ATP6V1B2, FBXO25, PLSCR1, ADIPOR1, STRBP, PSIP1, NUCB2, OPTN, ZNF568, CCNY, FDXACB1, PFDN4, ZBTB37, GAB2, STON1-GTF2A1L, GPX1, IFT57, FES, SERPINB1, ITGAX, TMEM177, GRK3, LY75-CD302, SCFD2, SFTPA2, RASGRP2, METTL22, RP2, DMKN, PLA2G7, CPED1, CDK2AP1, CXCL5, GOLGA3, SESTD1, CABP5, RBM7, ZFP36L2, DMWD, VDR, YWHAE, SLC46A2, F5, CA13, SLC16A3, ZNF519, LLGL1, CLEC2D, ADA2, SDC4, PPARGC1A, BTG3, ATP8A1, OSBP2, AHR, TLR8, WDR89, P2RX7, SLC1A5, NFU1, SLC37A2, PLGLB2, TREM1, CARMIL2, PTAFR, SDAD1, RABGAP1L, DPYD, ZDHHC7, GPAT3, CLEC2B, SNX25, PANX1, DZIP3, CNR2, CISD1, CASP8AP2, RRM1, PEX12, CHP1, PCGF5, FCAR, SIAH2, LRIG1, CIDEB, LILRA2, TMEM40, RAB11A, CPNE8, BAIAP2, CPVL, PSAP, PLIN2, NPTN, GUCY1A1, STK3, SCIMP, FKBP1A, FUCA2, MGST1, SH3D19, CAMKK2, MSMO1, SYNE1, MFAP3L, MOB1B, TNFRSF8, RALGDS, DNAAF9, ZNF710, SPARC, ASXL1, SLC2A9, NCF2, APOBEC3B, MAML3, MS4A4E, SGMS2, ENG, LYST, CD151, SH2B3, GLCCI1, ZNF385A, LOC102724428, TUBA4A, CTSD, STK17A, PTPN12, SPI1, CA2, OST4, S100A11, SMARCD3, LDAH, CCDC144A, TRIM4, CYB5R3, SLAIN1, ANGPT1, FBXO32, TBC1D2, CYP1B1, SLC43A2, CNTNAP2, FLVCR2, CORO1B, MARCHF9, BCL6, TAX1BP3, TMEM117, SPX, MGST2, RNPEP, GPR174, SKAP1, FCMR, QPCT, MIX23, ARPC5L, MS4A7, FGL2, EBF1, STX11, NDFIP2, PRRG4, PIP4P2, H1-2, MEIS1, GNB4, H4C9, LCA5L, MANEA, MBIP, GNG11, ELOVL7, FERMT3, RILPL2, APLP2, JDP2, TET3, GOLGA8A, PRKACB, NDUFAF4, H4C11, NUDT16, HIP1R, CDH23, DENND1A, UBE2W, KIF22, SPINT1, CARD19, STAC3, FGFR2, ARHGEF38, SLC40A1, RUSC2, DBF4, CST3, GUCY1B1, DDX20, CTSZ, S100Z, NOP53, PARVB, EPB41L3, KIF13A, CUX1, FCGR1A, QKI, CLEC12B, ADAM9, SOD2, RTN3, LACTB, CATSPERT, NAGA, TRAPPC1, SCO2, DPH6, SLC6A5, PYCARD, GP1BA, TBC1D10C, ANO6, TMEM144, AKAP19, RSU1, H1-3, LILRB1, LRRC25, RASSF2, TRPC6, ASGR2, NADK, HSF2, SLC41A1, HMOX1, ZNF287, ABHD5, DNAJB1, GP6, TNFAIP2, PYGL, PDE3A, DNM3, ETS2, IFNGR1, TCL1A, OGFRL1, KCTD12, LILRB3, CYP2R1, CARD6, SFXN5, PMAIP1, COQ2, DEFB128, EHD3, SLC6A20, GRPEL2, LTBR, TMEM164, VCL, ASNS, HK1, BRIP1, EID3, SPECC1, CD36, HRH2, ADAMTS5, CSTA, DMXL2, PLD3, NMRK1, PF4V1, MOAP1, DUSP3, LY9, S100A12, CDC37L1

Column: 41598_2024_84362_MOESM6_ESM.xlsx-cross-up-regulated_genes-cross-up-regulated_genes
Genes (273): FGD2, DMTN, SUSD1, CFD, TMEM106A, SLC35E1, TLR8, HMOX1, DAB2, PLXNB2, CABP5, PSAP, PHGDH, DAPP1, HCK, DPYSL2, NOD2, LCN2, UNC93B1, SLCO1B1, LMNB1, DUSP6, CTSB, PLD3, MMD, RCBTB2, LRRK2, PLPPR2, NCAPG, C5AR1, RNF11, BLVRB, ETFA, CST3, NAT8, EVI5, CORO1B, GUCY1A1, RIOK3, TKT, MEGF9, HPSE, S100A12, CYP1B1, LRRC8D, SLC49A4, GPX1, IFNGR2, RARA, RNF130, PDLIM1, PLXDC2, GCA, FCER1G, MEIS1, MICU1, LILRA2, PLEKHO1, RUFY1, CLEC7A, PLAUR, ASAP1, FTL, RAB11A, ZNF385A, MS4A6A, SESTD1, CXCL5, MAPKAPK3, SFTPA2, CSF3R, PDZK1IP1, IGSF6, MS4A7, HK3, NCOA4, DYSF, NPL, CLEC4A, CYBB, CFP, SIAH2, NDUFA2, LYN, TUBA4A, EMC3, SCO2, KYNU, NPTN, IGF2BP2, TBXAS1, TRIM58, P2RX7, MRAP, CXCL16, P2RX1, NCSTN, RTN1, CYRIA, LST1, TLN1, IL17RA, FLVCR2, PRAM1, CCNY, TM6SF1, DUSP3, CD86, VCAN, NEXN, PPBP, YPEL5, NLRP12, IRAK3, SMPDL3A, SLC25A21, PTPRE, DRAM1, LLGL1, IRS2, CSF1R, H2BC11, FCN1, HEXB, PGD, VCL, IL18, TSPAN33, CCR1, ITGB3, FGL2, RAB32, RGS2, JAK2, CIDEB, COTL1, CD36, TYMP, PKM, GLA, CTSS, GNG11, GNS, LRRFIP2, SORT1, TRAPPC1, FERMT3, NRGN, PYGL, CHST15, CAPG, LYST, LTBR, MPEG1, RYBP, IL1RN, AHR, ILK, SCARB2, MTARC1, PPT1, DPYD, RILPL2, CHPT1, SNAP23, CTNNA1, GAB2, RDH11, TOM1, TNFSF10, CA2, PARVB, TALDO1, PLA2G7, VDAC3, CUX1, FCAR, SULT1A1, FKBP15, ADGRE2, TUBB1, CMIP, TNS3, EMILIN2, DAPK1, TMEM170B, ITGAX, PRKCD, PRCP, CTSH, CDK2AP1, COLGALT1, ICAM1, SNN, LIMS1, IL13RA1, RBX1, SPI1, RABGAP1L, FKBP1A, CRISPLD2, EPB41L3, CMTM6, NPC2, JDP2, CD163, LILRB1, RAB24, GRINA, RBP7, ODC1, RALB, PYCARD, SOD2, ITGAM, PRRG4, PADI4, GRAP2, WARS1, CPVL, RGS10, CORO1C, MPP1, RASSF2, LY86, WBP2, LGALS9, PRDX6, TMEM91, CTSD, TYROBP, ZNF185, TREM1, SNCA, ITGA2B, RBM47, HACD4, CD14, MNDA, CD68, PDGFC, SNX10, PTPN12, FRMD3, GRN, RHOG, PIKFYVE, TGFBI, F11R, KCTD12, ETS2, SHTN1, CTSZ, TPP1, DLG4, SFTPA1, RSU1, STX11, BCL2L1, QPCT, PECAM1, CHP1, HOOK3, PACSIN2, ADIPOR1, OGFRL1, FPR1, DSE, HLA-DMB, ADA2, LILRB2, C3AR1, TTYH3

Column: 41598_2024_84362_MOESM6_ESM.xlsx-cross-down-regulated_genes-cross-down-regulated_genes
Genes (53): LY9, PFDN4, IL7, GPATCH11, ZNF426, MTERF2, H4C1, PEX12, DYNC2H1, CD274, SACS, PLEKHH2, STK17A, PDCD2L, TWF1, CDADC1, NUP62CL, MCM4, TLR3, GNL3, ID3, RNF139, GPALPP1, NAE1, CMC1, LIG1, SIRAL2, KLHL4, H2BC10, CYB561D1, GNAQ, ITPKB, TCAF2, MSH2, ZNF829, LRIG1, KLHL32, NAP1L2, H4C9, PRDX2, PLEKHG1, PCED1A, DZIP3, PARP2, LSM8, MIX23, TRIM39, MID2, DDX20, TOP2A, DBF4, LIMA1, CDC37L1

Column: 41598_2024_84362_MOESM7_ESM.xlsx-GO_BP-geneID; 41598_2024_84362_MOESM7_ESM.xlsx-GO_MF-geneID
Genes (10): ETFDH, ESR1, ACADVL, PLA2G4A, CYP1A1, AMT, EPHX2, HSD17B10, ATP5F1A, HSPB2

Column: 41598_2024_84362_MOESM7_ESM.xlsx-GO_CC-geneID
Genes (6): HSD17B10, PGRMC1, ATP5F1A, ESR1, ACADVL, CYC1
